Paper: PMC7944505
Gene lists read by software from the paper's tables and supplementary files (Rummagene). Names were converted to human gene symbols, whatever the organism studied; row order is not kept.

Column: tbab002.nxml--Receptor; tbab002.nxml--Alias
Caption: family of receptors was also named as members of CD85, ILT, or LIR family (**Table 1**)  Summary of ligands and expression of human LILRBs and mouse relatives, and clinical trials of antibodies targeting human LILRBsLILRB1LILRB2LILRB3LILRB4LILRB5PirBgp49B1
Genes (5): LILRB2, LILRB3, LILRB1, LILRB5, LILRB4
